Gene lists read by software from the paper's tables and supplementary files (Rummagene). Names were converted to human gene symbols, whatever the organism studied; row order is not kept.

Genes (17): TLR4, IL1B, TLR3, TGFB1, STAT3, EGF, IL6, STAT4, SOCS1, ATF4, TNFSF11, IL17A, TRIB3, AGT, COL18A1, TNF, CSF2
Column: 41598_2018_Article_35198.nxml--Upstream_Regulator
Caption: cells co-cultured with BM adipocytes, we profiled gene expression by DNA microarray analysis using THP-**1**  Upstream regulators detected in THP-1 cells in mono-culture or co-cultured with BM adipocytes with or without avocatin B treatmentActivation z-scoreBM-adipocytes co-cultureActivatedTNFCSF2PDGF BBIL1BIL6TNFSF11ERKAGTTGFB1NFkB (complex)P38 MAPKSTAT3EGFTLR3IL17ATLR4STAT4InhibitedCOL18A1SOCS1Avocatin B treated under BM-adipocytes co-cultureATF4inhiitedTRIB3

Paper: PMC6237992
